Gene lists read by software from the paper's tables and supplementary files (Rummagene). Names were converted to human gene symbols, whatever the organism studied; row order is not kept.

Genes (26): AGT AKT1 CD36 FOXO1 IL6 INS INSR IRS1 IRS2 MAPK8 MTOR NFKB1 NOS3 PIK3R1 PPARA PPARGC1A PRKAG2 PTEN PTPN1 SLC2A4 SOCS3 SREBF1 STAT3 TNF TNFRSF1A TRIB3
Column: v1.xml-Table_1-Gene_Symbol

Genes (10): AKT1 CXCL8 IL12B IL6 MAPK1 MAPK14 MAPK3 NFKB1 RETN TNF
Column: v1.xml-Table_2-Gene_Symbol

Genes (16): AKT1 ATF4 BCL2 BDNF FOXO3 IRS1 MAPK1 MAPK14 MAPK3 MAPK8 NFKB1 NTRK2 PIK3R1 RAC1 SORT1 TP53
Column: v1.xml-Table_3-Gene_Symbol

Genes (32): AKT1 BCL2 CAT CDKN1A CXCL8 CYBB CYP1A1 FOXO1 GPX3 HMOX1 ICAM1 IL1A IL6 MAOA MAPK14 MAPK8 MTOR NFE2L2 NFKB1 NOX4 NOX5 NQO1 PINK1 PTEN PTGS2 SIRT1 SOD1 SOD2 SOD3 TNF TP53 XDH
Column: v1.xml-Table_4-Gene_Symbol

Paper: PMC13799940
